Paper: PMC9683095
Source: Rummagene, which extracts columns of genes from supplementary tables. Genes are given as human symbols even where the study used another organism, and not in the table's order.

Column: fnins-16-1058689.nxml--Genes
Genes (5): FOXO1 IL10 MMP9 TIMP1 TLR4
